Gene lists read by software from the paper's tables and supplementary files (Rummagene). Names were converted to human gene symbols, whatever the organism studied; row order is not kept.

Genes (50): ABCC9, ABL2, ANK1, ANKRD62, ATP10A, BUB3, CDH2, CERK, CHST12, CNTN2, DCLK1, DDIAS, DNAH17, DPP9, FMN1, FREM2, GET1, GPNMB, GPR132, GPR32, HFM1, IGSF10, KCNJ6, LRRC38, MMP10, MTF1, MUC16, MYO1F, NANOG, NLRP12, NTS, NWD2, NYAP1, OBSCN, OR2T4, PCDH18, PCSK5, PRDM1, PRSS56, RRP12, SAMSN1, SDK1, SLC5A12, SPSB4, TCERG1, TMEM212, TMX3, TOP2A, VAV3, ZNF823
Column: mmc4.xlsx-Sheet1-Unnamed_4
Caption: randomly selected for Sanger validation, reaching a success rate of 88% (Figure S2A and **Table S3**)  Table S3. Information for Sanger sequencing validation, related to Figure 1

Genes (707): A1CF, ABCA13, ABCA2, ABCA7, ABCC4, ABCC9, ABL1, ABL2, ACACA, ACE, ACTN2, ADAMTS20, ADAMTS7, ADGRF5, ADGRG4, ADGRV1, AFP, AGAP1, AGO4, AIM2, AK5, ALAS1, ALDH1L1, ALOX5, ALPI, ALPP, ALS2CL, AMPD1, AMPH, AMTN, ANAPC1, ANK1, ANK2, ANKRD42, ANKRD62, ANO9, ANOS1, AQP1, ARHGAP26, ARHGAP5, ARHGEF33, ARID1B, ARID2, ARMC1, ARMC3, ARMH4, ARRB2, ASXL3, ATF6, ATP10A, ATP13A5, ATP2A1, ATP2B3, ATP4A, ATP6V0A4, ATRNL1, AWAT2, AXIN1, AZGP1, B3GALT5, B4GALT6, BAZ2B, BCAM, BCL11A, BCR, BIN3, BMP3, BMPER, BOD1L1, BPIFA3, BRAT1, BRCA2, BRD7, BSN, BTBD7, BUB3, C2orf81, C4orf36, CACNA1B, CACNA1I, CACNA2D4, CALCOCO1, CARNS1, CATSPERG, CBL, CCDC154, CCDC40, CCDC6, CCDC71, CCDC88C, CCDC92, CCR3, CD200, CD22, CD44, CDC14A, CDC42BPA, CDH19, CDH2, CDH23, CDH4, CDH7, CDHR5, CDKN1B, CEACAM5, CEBPZ, CEP128, CEP152, CEP164, CERK, CERS1, CERS6, CFAP46, CFAP65, CFTR, CHERP, CHRNB3, CHST12, CHST15, CHST4, CILK1, CIROZ, CKAP2, CKAP4, CLEC2B, CLEC2D, CLIP1, CLUL1, CMKLR1, CMSS1, CNOT1, CNTN2, CNTN4, CNTN5, COL19A1, COL1A1, COL21A1, COL22A1, COL27A1, COL4A6, COL5A1, COL6A3, COX18, CPEB2, CRIM1, CSMD1, CSMD3, CTC1, CTSB, CTXN2, CYP4F22, DAAM2, DBR1, DCLK1, DDIAS, DDX10, DHX8, DICER1, DIO1, DLGAP1, DLGAP4, DMC1, DNAH10, DNAH17, DOK5, DPP9, DPRX, DRICH1, DSPP, DST, DVL3, EFCAB5, EGLN1, EHD1, EIF3A, EIF4G1, ELAVL4, ELP1, ENPP4, ENTHD1, EOMES, EP300, EPHA8, EPHB3, ERCC6L2, ERGIC1, ESCO2, ESYT1, ESYT2, F2RL2, FAAH, FADS6, FAM120C, FAM170B, FAT4, FBN1, FBN2, FBXL17, FBXL18, FBXL7, FBXO15, FBXO38, FBXW10B, FCGBP, FCRL6, FKBP15, FLG, FLNA, FLNC, FMN1, FN3KRP, FOXO3, FPR2, FRAS1, FREM2, FRMPD3, FSIP2, FUT2, FYN, FZR1, GABRB2, GABRG2, GALM, GARIN4, GDAP2, GET1, GLI3, GLOD5, GLUD1, GMPPB, GNAT1, GOLGB1, GON4L, GORASP2, GPC5, GPNMB, GPR132, GPR32, GPR65, GPR78, GRID1, GRIN2A, H4C13, HAND2, HAP1, HCAR2, HCAR3, HCFC1, HCN1, HCRTR2, HEATR6, HECTD4, HERC1, HFM1, HHIP, HIC2, HIPK2, HMCN1, HOXA4, HOXC11, HPN, HPSE, HPSE2, HRNR, HS3ST4, HSPG2, HTT, IFITM3, IFT54, IGFN1, IGSF10, IL1RAPL1, IL33R, IMPG1, INPP5F, INTS1, IQGAP2, IQSEC2, IRF2BPL, IZUMO1R, JPH1, JPT1, KBTBD13, KCND2, KCNG3, KCNG4, KCNH6, KCNJ6, KCNMB1, KCNN3, KDM3A, KDM5D, KHDRBS2, KIAA1549L, KIFAP3, KISS1R, KLF8, KLHL4, KLRG1, KMT2C, KNDC1, KRT24, KRT6A, KRT81, KRTAP3-3, KRTAP5-8, LAMA3, LATS2, LILRA1, LINGO2, LMCD1, LMO3, LRCH3, LRP1, LRP1B, LRP6, LRPPRC, LRRC27, LRRC38, LRRC8C, LRRK1, LRRK2, LTA4H, MAGI3, MAML2, MAP1A, MAP3K19, MARF1, MATN4, MED25, MEP1B, MET, MFRP, MGA, MGAM, MICAL2, MIDEAS, MLXIPL, MMAB, MMEL1, MMP10, MMRN1, MMRN2, MOV10, MROH8, MRPL11, MTF1, MTMR1, MTMR4, MUC16, MUC4, MUC5B, MX2, MYBBP1A, MYCBP2, MYH11, MYH13, MYH4, MYH7, MYO1F, MYOF, MYRIP, NALF2, NANOG, NBPF1, NBPF10, NBPF8, NCAPG2, NCEH1, NCOA1, NCOR1, NDEL1, NEB, NELL2, NES, NFATC4, NIPSNAP2, NKAPL, NLGN1, NLRP12, NLRP13, NLRP3, NMNAT2, NOTCH3, NPR1, NPY1R, NR2F1, NRG2, NRP2, NRXN2, NSDHL, NSUN5, NTF3, NTS, NUPR1, NWD2, NYAP1, OBSCN, OR13D1, OR1J4, OR1Q1, OR2D2, OR2F2, OR2L3, OR2T4, OR4S1, OR51B5, OR51F1, OR51I1, OR52B6, OR52N5, OR5L1, OR5L2, OR5T2, OR7A10, OTOGL, OTUD7B, OXA1L, OXCT2, P2RY13, P2RY2, PAN3, PAPSS1, PARG, PARP4, PAX6, PCDH11X, PCDH18, PCDHA4, PCDHA6, PCDHB7, PCDHGA2, PCDHGA6, PCDHGA7, PCF11, PCSK5, PDE2A, PELI2, PER3, PEX16, PHETA1, PHEX, PHF19, PIK3C2A, PIP, PIR, PKNOX2, PLAA, PLAAT3, PLCB2, PLCH1, PLEKHA7, PLEKHB1, PLEKHG2, PLK4, PLSCR1, PLXNA1, PLXNA3, PLXNA4, PLXNB2, PNLIPRP3, PNPLA6, POLD1, POLG, POU2F2, PPEF1, PPIF, PPP1R16B, PRAG1, PRDM1, PRDM2, PRDM9, PRKG2, PRMT5, PROKR1, PROSER1, PROX1, PRPF38B, PRPS1L1, PRR14L, PRRG3, PRSS56, PSG7, PTER, PTGES3, PTPN13, PTPRB, PTPRD, PTPRH, PTPRO, PXT1, QRICH2, RAB3B, RAD54L2, RALGAPB, RAPGEF2, RB1CC1, RBM33, RBMX, RCOR1, RFC2, RFX7, RGS7, RGSL1, RIMS1, RNF150, RNF157, RNF20, ROBO1, RORC, RPIA, RPL19, RPSA, RPTN, RRP12, RTEL1, RTL9, RTTN, RUFY2, RYR1, RYR2, RYR3, S1PR4, SACS, SAMD9L, SAMSN1, SBNO1, SBSN, SCML1, SCN2A, SCRN1, SDK1, SDK2, SDR16C5, SEC14L1, SEL1L, SELE, SEMA3A, SEMA6A, SEMA6D, SERPINA10, SERPINA5, SERPINB5, SESN2, SETX, SEZ6L, SF3B1, SGSH, SH3PXD2A, SH3RF1, SHTN1, SIPA1, SLC12A1, SLC12A6, SLC22A10, SLC24A1, SLC30A8, SLC3A2, SLC4A7, SLC5A12, SLC66A2, SLC8A1, SLFN13, SLIT1, SLIT2, SLMAP, SMR3A, SNTN, SNX33, SOX11, SPAG1, SPECC1L, SPHKAP, SPRR3, SPSB4, SRP68, SSC5D, SSH2, SSRP1, ST3GAL2, ST6GALNAC3, STIL, STK32A, STK32B, STK33, STK36, STXBP2, SULT6B1, SUPT20HL2, SVEP1, SVIL, SYCP2L, SYNM, SYT10, SYT17, TAAR6, TAF4B, TAS2R50, TASP1, TBC1D5, TCERG1, TCHHL1, TDRD6, TDRD9, TECTA, TENM3, TEX44, TFCP2L1, TFR2, TGFBR3, THBS4, THUMPD2, TIAM1, TIGD5, TIMMDC1, TINAG, TIPARP, TJP2, TKTL1, TLE6, TLN2, TMEM106C, TMEM132B, TMEM174, TMEM179, TMEM212, TMEM254, TMLHE, TMPPE, TMPRSS11F, TMPRSS15, TMPRSS6, TMTC2, TMX3, TNR, TNRC6C, TOP2A, TOPORS, TOR1AIP2, TRAK2, TREM2, TREX2, TRIM2, TRIM21, TRIM49, TRIM56, TRIML2, TRPA1, TRPS1, TSC22D1, TSGA10IP, TSHZ3, TSPAN5, TSPEAR, TTC13, TTC14, TTC38, TTN, TUBA3E, TWIST1, UBAC1, UGT2B11, UNC45B, UNC5B, UNC5C, USF3, USH2A, USP24, USP43, USP6, VAV3, VPS13B, VPS13C, VPS33A, WDPCP, WDR11, WNT2, WNT6, XIRP2, XPC, XPR1, YES1, ZBTB11, ZC3HAV1L, ZCCHC12, ZDHHC15, ZFAT, ZIK1, ZMYM4, ZNF229, ZNF239, ZNF341, ZNF366, ZNF415, ZNF416, ZNF484, ZNF521, ZNF557, ZNF577, ZNF627, ZNF655, ZNF665, ZNF714, ZNF75D, ZNF823, ZNF862, ZZEF1
Column: mmc3.xlsx-Sheet1-Unnamed_6
Caption: coverage, respectively. In total, we identified 773 somatic exonic mutations among all 19 patients (**Table S2**)  Table S2. Somatic mutations of 19 FNH samples, related to Figure 1

Paper: PMC9436768
